Paper: PMC5978929
Source: Rummagene, which extracts columns of genes from supplementary tables. Genes are given as human symbols even where the study used another organism, and not in the table's order.

Column: 401_2018_Article_1806.nxml--Gene
Caption: the identification of 21 differentially regulated proteins between the two groups (out of over 2**5**)  Detected proteins in the three breast cancer cell lines that had not been co-culturing with T cellsSUM159PTCHMP4BSSSCA1CTBP2PDCD6TCEAL3UBXN1EMC2PRPF31ASNA1
Genes (9): CHMP4B CTBP2 EMC2 GET3 PDCD6 PRPF31 TCEAL3 UBXN1 ZNRD2
